Source: Rummagene, which extracts columns of genes from supplementary tables. Genes are given as human symbols even where the study used another organism, and not in the table's order.

Genes (9): ACTB F10 F12 F8 HNF4A PROC PROS1 PROZ SERPINC1
Column: pone.0154751.s001.docx-0-Human_symbol_Gene
Caption: real-time PCR, using TaqMan® Gene Expression Assays (Applied Biosystems, Madrid, Spain) and gene-specific primers/probes (**S1 Table**)  TaqMan® probes used for real time quantitative PCR of human genes.(DOCX)  Click here for additional data file

Paper: PMC4852917
